Gene lists read by software from the paper's tables and supplementary files (Rummagene). Names were converted to human gene symbols, whatever the organism studied; row order is not kept.

Genes (16): MICU2, ACSL3, ALOX12, ALOXE3, MCU, ALOX5, MT-CO2, MICU3, CHAC1, MICU1, ACSL4, ACSL1, GAPDH, PTGS2, TRPM2, ALOX15
Column: research.0159.f1.docx-0-Gene
Caption: Figs. S1 to S6Table S1  Click here for additional data file

Paper: PMC10232356
